Paper: PMC12820719
Gene lists read by software from the paper's tables and supplementary files (Rummagene). Names were converted to human gene symbols, whatever the organism studied; row order is not kept.

Column: HSR2-9-e71674-s001.xlsx-S4-Unnamed_1
Genes (26): ADD1, AGER, AURKA, AXIN2, BCL2L11, EPHX2, ERBB2, GALNT2, HLA-DRB1, HTT, IL4, IRF1, ITPKA, LILRB2, MICA, NFKBIL1, OXER1, PNMT, PPP1R1B, PRRC2A, PSMA4, SERPING1, SMAD3, TCF19, TMX2, UNC13D

Column: HSR2-9-e71674-s001.xlsx-S6-Table_S6_Mendelian_randomization_analysis_results_showed_associations_between_genetically_predicted_blood_gene_expression_and_ashtma_in_the_external_validation
Genes (2397): AANAT, ABAT, ABCA1, ABCA2, ABCB1, ABCB8, ABCC1, ABCC10, ABCC2, ABCC3, ABCC4, ABCC5, ABCC6, ABCG2, ABHD12, ABHD6, ABI1, ABI3BP, ACACA, ACACB, ACADM, ACADSB, ACAT1, ACAT2, ACE, ACKR1, ACO1, ACP1, ACP3, ACP5, ACP6, ACTB, ACTG1, ACTN1, ACTR2, ACVR1B, ACVR2A, ACVR2B, ACVRL1, ACYP2, ADA, ADA2, ADAM12, ADAM23, ADAM28, ADAM8, ADAM9, ADAMDEC1, ADAMTS1, ADAMTS17, ADAMTS2, ADAMTS5, ADAMTS6, ADAMTS8, ADCY9, ADD1, ADGRE2, ADGRG1, ADGRG3, ADGRL1, ADH5, ADHFE1, ADK, ADM, ADO, ADORA1, ADORA2A, ADORA2B, ADRA2A, ADRB1, ADRB2, AEBP1, AGA, AGER, AGGF1, AHR, AHRR, AIMP1, AK2, AK4, AKAP13, AKR1A1, AKR1B1, AKR1C1, AKR1C2, AKR1C3, AKR1C4, AKR7A2, AKT1, AKT2, AKT3, ALAD, ALCAM, ALDH16A1, ALDH1A1, ALDH1A2, ALDH1B1, ALDH2, ALDH3A2, ALDH3B1, ALDH5A1, ALDH8A1, ALDH9A1, ALG10, ALOX12, ALOX15, ALOX5, ALOX5AP, ALPL, AMPD3, AMY2B, ANG, ANGPT1, ANGPTL6, ANO2, ANPEP, ANTXR2, ANXA1, ANXA2, AOAH, APBA1, APEH, APEX1, APOA2, APOBEC3A, APOBEC3B, APOD, APOL1, APP, APRT, AQP1, AQP3, ARAP2, ARG1, ARHGAP12, ARID5B, ARNT, ARRB2, ARSA, ARSB, ARSG, ASGR1, ASIC1, ASL, ASNS, ASXL1, ATF1, ATF4, ATG16L1, ATG4B, ATG4C, ATIC, ATP10A, ATP1A4, ATP1B1, ATP1B3, ATP2A1, ATP2A3, ATP2B2, ATP2B4, ATP2C1, ATP2C2, ATP6V1B2, ATRAID, ATRN, ATXN1L, AURKB, AURKC, AXIN1, AXIN2, AXL, AZIN1, B4GALT1, BACE1, BACE2, BACH1, BAK1, BAMBI, BAX, BAZ2A, BAZ2B, BCAM, BCAT1, BCAT2, BCL2, BCL2A1, BCL2L1, BCL6, BCR, BHLHE40, BICD1, BIRC5, BIRC7, BLK, BLM, BLVRA, BLVRB, BMP1, BMP2, BMP2K, BMP6, BMP8A, BMPR1A, BMPR2, BOLA3, BPHL, BPI, BRAF, BRCA2, BRD3, BRD7, BRPF1, BRPF3, BRSK1, BRSK2, BST1, BTD, BTN3A1, BTNL8, C1QA, C1QB, C1QC, C1QTNF6, C3, C4A, C4BPA, C4BPB, C5, CA11, CA13, CA2, CA6, CA8, CACNA1A, CACNA1D, CACNA1E, CACNA1I, CACNA2D3, CACNA2D4, CACNB2, CACNB3, CACNB4, CACNG6, CACNG8, CAD, CADM2, CALCRL, CALM1, CALM3, CALU, CAMK1, CAMK1D, CAMKK2, CANX, CAPG, CAPN1, CAPN2, CAPNS1, CAPZA1, CAPZA2, CARD9, CARM1, CASP10, CASP4, CASP6, CASP7, CASP8, CASP9, CAST, CAT, CATSPER1, CBL, CBLB, CBLN3, CBR1, CBR3, CBS, CBX1, CCDC3, CCHCR1, CCL25, CCL28, CCL3, CCL3L1, CCL3L3, CCL4, CCL4L1, CCL4L2, CCL5, CCL8, CCN2, CCNA1, CCNA2, CCNB1, CCND1, CCND2, CCND3, CCNE1, CCNE2, CCNG1, CCNH, CCNK, CCR1, CCR2, CCR3, CCR4, CCR5, CCR6, CCR7, CCR8, CCR9, CCRL2, CD109, CD14, CD151, CD160, CD164, CD177, CD180, CD1B, CD1C, CD1D, CD1E, CD200, CD200R1, CD207, CD209, CD226, CD244, CD247, CD27, CD28, CD300C, CD300E, CD300LB, CD300LD, CD300LF, CD320, CD34, CD36, CD37, CD3D, CD3E, CD3G, CD4, CD40, CD44, CD46, CD47, CD48, CD5, CD52, CD53, CD59, CD6, CD63, CD68, CD69, CD7, CD70, CD72, CD79B, CD81, CD82, CD83, CD84, CD86, CD8A, CD9, CD93, CD96, CDC25A, CDC25B, CDC37, CDC42, CDC42BPB, CDC7, CDCP1, CDH1, CDH13, CDH2, CDH23, CDK11B, CDK13, CDK14, CDK17, CDK18, CDK19, CDK3, CDK5R1, CDK7, CDKAL1, CDKL1, CDKN1A, CDKN1B, CDKN1C, CDKN2A, CDKN2B, CDKN2D, CDKN3, CDS1, CEACAM6, CEBPA, CEL, CELA1, CELSR1, CELSR2, CENPE, CEP68, CEP72, CERK, CERKL, CERS6, CES1, CES4A, CETP, CFL1, CFLAR, CGREF1, CHD4, CHGB, CHI3L1, CHI3L2, CHID1, CHIT1, CHKA, CHL1, CHN2, CHRNA10, CHRNA2, CHRNB1, CHRNB2, CHST10, CHST11, CHST13, CHST2, CHST8, CHUK, CISD1, CKM, CLC, CLCF1, CLCN1, CLCN2, CLCN3, CLCN6, CLCN7, CLEC10A, CLEC3B, CLK4, CLNK, CLOCK, CLU, CMKLR1, CMPK1, CMTM8, CNDP1, CNGA1, CNP, CNPY4, CNR1, COCH, COL13A1, COL18A1, COL19A1, COL1A1, COL23A1, COL26A1, COL27A1, COL4A3, COL6A1, COL6A2, COL7A1, COL9A2, COL9A3, COMT, COPA, COQ2, COQ8A, CORIN, COXFA4, COXFA4L2, CPA3, CPA5, CPAMD8, CPD, CPM, CPOX, CPT1A, CPT2, CR2, CRAT, CRB2, CRBN, CREG1, CRELD2, CRHR2, CRIM1, CRISP2, CRISP3, CRISPLD2, CRKL, CRTAM, CRTC2, CRY1, CRY2, CRYZ, CSF1R, CSF2RB, CSK, CSNK1A1, CSNK1A1L, CST3, CST7, CTBS, CTDSP1, CTH, CTLA4, CTNNA2, CTNNB1, CTPS1, CTRC, CTSA, CTSB, CTSD, CTSE, CTSF, CTSG, CTSH, CTSK, CTSO, CTSW, CTSZ, CUBN, CXCL1, CXCL10, CXCL16, CXCL6, CXCL8, CXCL9, CXCR1, CXCR2, CXCR4, CYB5R1, CYB5R2, CYBA, CYP17A1, CYP21A2, CYP24A1, CYP2D6, CYP2E1, CYP2R1, CYP2S1, CYP46A1, CYP4B1, CYP4F12, CYP4F22, CYP4F3, CYP4V2, CYSLTR2, CYTL1, DAG1, DAGLA, DAGLB, DAPK1, DAPK3, DBH, DBI, DCAF4, DCBLD1, DCLK2, DCPS, DCT, DCTD, DDAH1, DDIT4, DDO, DDR1, DDRGK1, DDX5, DEAF1, DEFA3, DEGS1, DEPTOR, DES, DFFB, DGAT1, DGCR6, DHCR24, DHFR, DHFR2, DHODH, DHPS, DHRS1, DHRS3, DHRS4, DHRS4L2, DHRS7B, DHRS9, DHX36, DIABLO, DKK2, DKK3, DLG5, DLK1, DMPK, DNAH8, DNAJB1, DNAJB11, DNASE1, DNASE1L3, DNMT3A, DNMT3B, DNTT, DOCK10, DOCK8, DPEP2, DPEP3, DPP4, DPP7, DPP9, DPYD, DRAM1, DRAXIN, DSE, DSP, DST, DSTYK, DUSP3, DUSP6, DYNC2H1, DYRK1B, DYRK2, DYRK4, EBPL, ECE1, ECRG4, ECT2L, EDEM2, EDN1, EDN3, EEF1A1, EFEMP2, EFNA1, EFTUD2, EGF, EGFL8, EGLN2, EGLN3, EGR2, EHMT2, EIF2AK1, EIF2AK2, EIF2AK3, EIF2AK4, EIF2B1, EIF3A, EIF4H, EIF5A, ELANE, ELP5, EMC10, EMILIN2, EML4, ENC1, ENG, ENHO, ENOSF1, ENPP1, ENPP2, ENPP5, ENTPD1, ENTPD2, ENTPD6, EP300, EPAS1, EPDR1, EPHA1, EPHA10, EPHA4, EPHB1, EPHB3, EPHX2, EPM2A, ERAP2, ERBB2, ERBB3, ERCC1, ERCC2, ERCC3, ERCC4, ERCC5, ERCC6, EREG, ERO1A, ERRFI1, ESAM, ESM1, ESR1, ESR2, ESYT2, ETFDH, ETS2, ETV6, EVI2B, EYA2, EZH1, F11R, F12, F13A1, F2R, F2RL1, F2RL3, F5, FAAH, FABP3, FADD, FAM177A1, FAM178B, FAM20A, FAM20C, FANCD2, FARP2, FARS2, FAS, FASN, FAT4, FBLN2, FBLN5, FBN1, FBN2, FBP1, FBXL17, FBXW7, FCAR, FCER1A, FCER1G, FCER2, FCGR2A, FCGR2B, FCN1, FCRL2, FCRL3, FCRL6, FCRLA, FDFT1, FDPS, FER, FES, FFAR3, FFAR4, FGD4, FGF2, FGFBP2, FGFR1, FGFR2, FGFR4, FGFRL1, FGL2, FHIT, FHL2, FIP1L1, FKBP11, FKBP1A, FKBP7, FKBP9, FKRP, FKTN, FLCN, FLI1, FLRT1, FLT1, FMO4, FMO5, FN1, FNDC5, FOLR2, FOLR3, FOXO1, FPGS, FPR1, FPR2, FPR3, FSIP1, FSTL1, FSTL3, FSTL4, FTO, FUCA1, FUCA2, FURIN, FXN, FXR2, FXYD2, FYN, FZD1, FZD2, FZD3, FZD6, FZD7, FZD8, GAA, GABBR1, GABRD, GABRR2, GADD45G, GALE, GALK1, GALNS, GALNT1, GALNT14, GALNT2, GAN, GAPDH, GAPVD1, GART, GAS6, GATA3, GATM, GBA1, GBA2, GBP6, GCH1, GCK, GCLC, GDF11, GDF15, GDF7, GDF9, GEM, GFAP, GFER, GFM2, GFPT1, GGCT, GGCX, GGT1, GGT7, GH1, GHRL, GIPR, GJA3, GJA4, GJB5, GJB6, GJC2, GLB1, GLCCI1, GLDC, GLI1, GLIPR1, GLIPR1L1, GLO1, GLP1R, GLUL, GNA11, GNAQ, GNAS, GNB3, GNE, GNL3, GNLY, GNMT, GNRH1, GNS, GP1BA, GPBAR1, GPC1, GPC2, GPD2, GPM6A, GPNMB, GPR141, GPR15, GPR153, GPR160, GPR161, GPR162, GPR17, GPR171, GPR19, GPR25, GPR35, GPR42, GPR65, GPR68, GPR83, GPR84, GPR85, GPX1, GPX2, GPX3, GPX4, GPX7, GRAMD1B, GRB2, GREM2, GRIK1, GRIK3, GRIN2D, GRIN3A, GRIN3B, GRK4, GRK5, GRK6, GSK3B, GSN, GSTA4, GSTCD, GSTM2, GSTM3, GSTM4, GSTM5, GSTO1, GSTO2, GSTT1, GSTZ1, GTF2B, GUCY1A1, GUCY2C, GUCY2D, GYPB, GYPC, GYPE, GZMA, GZMH, GZMK, H1-0, H1-2, H3-3A, H3-3B, H3C2, H4C12, H4C16, H4C5, H4C8, H6PD, HABP4, HAPLN3, HAVCR2, HBEGF, HCAR1, HCAR3, HCK, HCN3, HDAC10, HDAC11, HDAC3, HDAC4, HDAC7, HEBP1, HEXB, HFE, HGF, HIF1AN, HILPDA, HIPK1, HIPK2, HIPK3, HK1, HK2, HKDC1, HLA-B, HLA-C, HLA-DOB, HLA-DPB1, HLA-DQA1, HLA-DQA2, HLA-DRA, HLA-DRB1, HLA-DRB5, HLA-E, HLCS, HMBS, HMGB1, HMGCR, HMGCS1, HMOX1, HMOX2, HNF1A, HNMT, HOXA9, HP, HPD, HPGD, HPN, HPSE, HPX, HRAS, HS3ST1, HSD17B1, HSD17B11, HSD17B14, HSD17B3, HSD17B7, HSD3B7, HSF1, HSP90AB1, HSPA1B, HSPB1, HSPE1, HSPG2, HSPH1, HTR3B, HTR6, HTRA1, HTRA3, HYAL3, ICA1, ICAM1, ICAM2, ICOS, ICOSLG, IDH2, IDI1, IDO1, IDO2, IFI27, IFIT1, IFIT2, IFITM1, IFNAR1, IFNAR2, IFNG, IFNGR1, IFNLR1, IGF1R, IGF2, IGF2R, IGFBP2, IGFBP3, IGFBP4, IGFBP7, IGLL1, IGLL5, IGSF8, IK, IKBKE, IKZF1, IL10, IL10RB, IL12A, IL12RB1, IL15, IL15RA, IL16, IL17RA, IL17RB, IL17RC, IL18, IL18BP, IL18R1, IL1B, IL1R1, IL1R2, IL1RN, IL20RB, IL21R, IL23R, IL24, IL27, IL2RB, IL32, IL33R, IL4I1, IL4R, IL6R, IL6ST, IL7, IL7R, ILF3, ILKAP, IMPA1, IMPA2, INHBB, INPP1, INPP5A, INPP5D, INSIG2, INSL3, INSR, INVS, IPO11, IPO8, IPO9, IRAK2, IRAK3, IRF1, IRF2, IRF3, IRF6, IRS1, IRS2, ISG15, ITGA1, ITGA2, ITGA4, ITGA7, ITGA9, ITGAD, ITGAE, ITGAV, ITGAX, ITGB1, ITGB2, ITGB3, ITGB5, ITGB7, ITIH2, ITIH3, ITIH4, ITK, ITLN1, ITM2B, ITPKA, ITPKB, ITPR1, ITPR2, ITPR3, IVNS1ABP, JAG1, JAK1, JAK2, JAM3, JUN, JUNB, JUND, KALRN, KAT2A, KAT2B, KAT5, KAT8, KBTBD11, KBTBD2, KBTBD8, KCNA2, KCNA3, KCNA6, KCNB1, KCNC3, KCNC4, KCNE1, KCNG2, KCNH2, KCNH8, KCNIP4, KCNJ10, KCNJ11, KCNJ15, KCNJ2, KCNK13, KCNK17, KCNK5, KCNK7, KCNMA1, KCNMB1, KCNN3, KCNN4, KCNQ1, KCNQ4, KCNQ5, KCNS1, KCNT1, KDM3A, KDM4A, KDM4C, KDM5A, KDM5B, KDSR, KHK, KIF11, KIR2DL1, KIR2DL3, KIR2DS4, KIR3DL1, KIR3DL2, KISS1R, KL, KLB, KLC1, KLC3, KLF4, KLF5, KLHL18, KLHL20, KLHL22, KLHL23, KLHL24, KLHL25, KLHL26, KLHL27, KLHL29, KLHL3, KLHL30, KLHL32, KLHL33, KLHL35, KLHL36, KLHL5, KLHL6, KLHL7, KLHL8, KLK14, KLKB1, KLRB1, KLRC1, KLRD1, KLRK1, KMO, KRAS, KRT10, KRT18, KSR1, L3MBTL1, L3MBTL3, LACTB, LAIR1, LAIR2, LAMA2, LAMB2, LAMB3, LAMC1, LAMC3, LANCL2, LAP3, LDHA, LEAP2, LEFTY1, LEP, LGALS1, LGALS2, LGALS9, LGMN, LGR4, LGR6, LIG1, LIG3, LILRA3, LILRA4, LILRA5, LILRB1, LILRB2, LILRB4, LILRB5, LIMK2, LIPA, LIPC, LIPN, LMAN1, LMCD1, LMO2, LMTK1, LNPEP, LOX, LOXL2, LPAR1, LPAR3, LPIN1, LPL, LRP8, LRPAP1, LRRC4B, LRRK1, LRRN1, LRRN3, LSS, LST1, LTA, LTA4H, LTB4R, LTB4R2, LTBP2, LTBP3, LTBP4, LTBR, LY75, LY86, LY9, LYG1, LYPD5, LYZ, MAD1L1, MADCAM1, MAFB, MAFK, MAG, MAK, MALT1, MAN1B1, MAN2C1, MAP2, MAP2K1, MAP2K2, MAP2K3, MAP2K4, MAP2K5, MAP3K1, MAP3K10, MAP3K11, MAP3K12, MAP3K14, MAP3K2, MAP3K3, MAP3K4, MAP3K5, MAP3K7, MAP3K9, MAP4K4, MAP4K5, MAPK11, MAPK13, MAPK14, MAPK3, MAPK7, MAPK8, MAPK9, MAPKAP1, MAPKAPK2, MAPKAPK3, MAPT, MARCKS, MARK3, MARK4, MAST2, MAST3, MAST4, MASTL, MAT2A, MATK, MBD4, MBP, MBTPS1, MCHR1, MCL1, MCM8, MCOLN1, MCOLN2, MCOLN3, MDM2, ME1, ME3, MED12L, MED19, METAP1D, METRN, METTL21A, MEX3C, MFGE8, MGA, MGAM, MGAT4A, MGLL, MGMT, MGP, MGST2, MGST3, MICU1, MIF, MINK1, MITF, MKNK1, MKNK2, MLC1, MLH1, MLKL, MLLT3, MLST8, MLX, MLYCD, MME, MMEL1, MMP1, MMP14, MMP15, MMP17, MMP24, MMP25, MMRN1, MOB3B, MPHOSPH8, MPI, MPL, MPO, MPST, MPZL3, MR1, MRGPRE, MS4A1, MS4A2, MSH2, MSH6, MSLN, MSR1, MT1E, MT1F, MT2A, MT3, MTAP, MTF1, MTHFR, MTOR, MTRF1L, MTRR, MUC16, MUC4, MUTYH, MVD, MVK, MXI1, MYB, MYBPC3, MYC, MYH7B, MYLIP, MYLK4, MYO3B, MYO9B, MYT1L, NAAA, NAGA, NAGLU, NAGS, NAMPT, NAPSA, NAT1, NAXE, NBL1, NBN, NCAM1, NCEH1, NCF1, NCF2, NCK1, NCOA1, NCOR2, NCR1, NCSTN, NDFIP1, NDUFA11, NDUFA12, NDUFA2, NDUFA7, NDUFA8, NDUFA9, NDUFAF2, NDUFAF3, NDUFB10, NDUFB5, NDUFB6, NDUFB7, NDUFB8, NDUFB9, NDUFS2, NDUFS5, NDUFS8, NDUFV3, NECTIN1, NECTIN2, NECTIN3, NEDD4L, NEDD8, NEGR1, NEK1, NEK10, NEK11, NEK3, NEK4, NEK6, NENF, NF1, NFE2, NFE2L2, NFKB1, NFKBIA, NGFR, NID1, NISCH, NLRP3, NMB, NME1, NMT1, NMUR1, NOD1, NOD2, NODAL, NOS1AP, NOS2, NOTCH2, NOTCH4, NPC1, NPEPL1, NQO2, NR1D2, NR1I2, NR3C1, NR3C2, NR4A2, NR6A1, NRAS, NRBP1, NRG1, NRIP1, NRP1, NRXN1, NT5C, NT5C2, NTN1, NTSR1, NUAK1, NUAK2, NUBPL, NUCB1, NUCB2, NUDT1, NUMA1, NUP107, NUP50, OASL, OAT, OBSCN, OCLN, ODC1, OGDH, OGFR, OLFM4, OLFML1, OLFML2A, OLFML2B, OLR1, OMG, OPN3, OPRL1, ORM1, ORM2, OVGP1, OXER1, OXTR, P2RX1, P2RX4, P2RX5, P2RX6, P2RY12, P2RY14, P2RY2, P3H1, P4HTM, PADI2, PADI4, PAK1, PAK2, PAK4, PAK6, PALB2, PAM, PANX1, PANX2, PAPOLA, PARG, PARM1, PARP1, PARP2, PARP4, PASK, PAX8, PBRM1, PCBD1, PCOLCE, PCOLCE2, PCSK4, PCSK5, PCSK6, PCSK7, PCYOX1, PCYOX1L, PCYT1A, PDCD1, PDCD1LG2, PDCD4, PDE1B, PDE2A, PDE3B, PDE4A, PDE4B, PDE4D, PDE5A, PDE6D, PDE7B, PDE8B, PDE9A, PDF, PDGFA, PDGFB, PDGFC, PDHB, PDHX, PDIA3, PDIA6, PDK1, PDK2, PDK4, PDZD2, PEAK1, PEAR1, PEBP1, PEMT, PEPD, PF4V1, PFKFB3, PGD, PGGT1B, PGLYRP1, PGLYRP2, PGM1, PGP, PHKG1, PHKG2, PHOSPHO1, PI16, PI4K2A, PI4K2B, PI4KA, PICALM, PICK1, PIEZO1, PIGF, PIGK, PIGM, PIGT, PIK3C2A, PIK3C2B, PIK3CA, PIK3CB, PIK3CG, PIK3IP1, PIK3R1, PIK3R3, PIK3R6, PIKFYVE, PIM1, PIM3, PIN1, PINK1, PIP4K2A, PIP4K2B, PIP4K2C, PIP5K1C, PKD2L1, PKD2L2, PLA2G12A, PLA2G15, PLA2G2C, PLA2G4A, PLA2G4B, PLA2G6, PLA2G7, PLAA, PLAT, PLAU, PLAUR, PLBD1, PLCB1, PLCG2, PLD2, PLEK, PLEKHA6, PLEKHH2, PLGLB1, PLGLB2, PLIN1, PLIN3, PLK1, PLK2, PLOD1, PLSCR1, PLTP, PLXNB1, PMEL, PML, PMM2, PMP22, PMS2, PMVK, PNMT, PNP, PODN, POGLUT1, POLA2, POLD1, POLG, POLI, POLL, POLR2A, POLR3G, POMC, PON2, POR, PPA1, PPARA, PPARG, PPAT, PPCDC, PPIB, PPID, PPIE, PPIF, PPIG, PPIH, PPIL1, PPIL2, PPIL3, PPIL6, PPME1, PPOX, PPP1R13L, PPP2R5D, PPP3CA, PPP3CC, PPP5C, PPWD1, PRADC1, PRB3, PRCP, PRDX5, PRG4, PRKAA1, PRKAB2, PRKAG2, PRKAG3, PRKAR2B, PRKCA, PRKCD, PRKCE, PRKCH, PRKCI, PRKCQ, PRKCZ, PRKD1, PRKD3, PRKG1, PRLR, PRMT5, PRMT6, PRMT7, PRNP, PROC, PROCR, PROK2, PROZ, PRP4K, PRPF4, PRR29, PRR4, PRRC2A, PRSS22, PRSS33, PRSS36, PRSS53, PRTN3, PSEN1, PSEN2, PSMA4, PSMB1, PSMB11, PSMB3, PSMB9, PSMC3, PSMC3IP, PSMC5, PSMC6, PSMD1, PSMD11, PSMD13, PSMD2, PSMD3, PSMD4, PSMD5, PSMD9, PSME1, PSMG3, PTCH1, PTEN, PTGDR2, PTGDS, PTGER4, PTGES3, PTGFR, PTGIR, PTGS2, PTH2R, PTK2, PTK2B, PTK6, PTK7, PTP4A2, PTPN12, PTPN13, PTPN2, PTPN22, PTPN4, PTPN7, PTPRA, PTPRB, PTPRC, PTPRF, PTPRG, PTPRJ, PTPRM, PTX3, PVALB, PXDN, PYGB, PYGL, PZP, QDPR, QPCT, QPRT, QSOX1, RAB5A, RABGAP1L, RAC1, RAC2, RAD21, RAD52, RAD54L, RAF1, RALBP1, RAMP1, RAMP3, RAPGEF3, RARB, RASA1, RASGRP1, RASGRP3, RB1, RBL2, RCSD1, RECQL, REEP5, RELT, RET, RFC1, RGL4, RGMA, RGS17, RGS2, RHBDF2, RHCE, RHD, RHEB, RHOB, RIOK1, RIOK2, RIOK3, RIPK1, RIPK2, RIPK4, RIT1, RLN2, RNASE1, RNASE2, RNASE3, RNASE6, RNASEH2A, RNASEL, RNASET2, RNF112, RNF43, RNF8, RNLS, RNPEP, ROCK2, ROR1, RORA, RPA1, RPN1, RPN2, RPS19, RPS2, RPS6KA1, RPS6KA2, RPS6KA4, RPS6KA5, RPS6KB1, RPS6KB2, RPS6KL1, RPTOR, RRAS2, RRM1, RRM2B, RRP1B, RRP7A, RSPO4, RTKN2, RTN3, RTN4, RUNX1, RUNX2, RUNX3, RXFP2, RXRA, RYK, RYR2, S100A12, S100A13, S100A8, S100A9, S100B, S1PR1, S1PR3, S1PR4, S1PR5, SACM1L, SAE1, SAG, SAMD1, SAMD3, SAMHD1, SBK1, SCAP, SCARB1, SCD5, SCG5, SCGB1C1, SCGB3A1, SCGB3A2, SCN2B, SCN4B, SCN8A, SCN9A, SCNN1A, SCNN1D, SCP2, SCPEP1, SDC2, SDC4, SELENOP, SELENOS, SELL, SELP, SEMA4B, SEMA4D, SEMG1, SENP1, SENP6, SENP7, SERPINA1, SERPINB1, SERPINB10, SERPINB2, SERPINB6, SERPINB8, SERPINB9, SERPINE1, SERPINE2, SERPINF1, SERPINF2, SERPING1, SERPINH1, SERPINI1, SETBP1, SETD2, SETD4, SF3B1, SF3B2, SF3B3, SFN, SFRP1, SFRP2, SFTPB, SFTPD, SGCA, SGK1, SGMS1, SGPL1, SGSH, SH2B1, SH2B3, SHISA2, SHMT1, SIAH1, SIDT2, SIGIRR, SIGLEC10, SIGLEC11, SIGLEC12, SIGLEC5, SIGLEC6, SIGLEC7, SIGLEC9, SIGMAR1, SIK2, SIRPA, SIRPG, SIRT1, SIRT2, SIRT3, SIRT5, SLAMF1, SLAMF6, SLAMF7, SLC11A1, SLC12A1, SLC12A2, SLC12A3, SLC12A6, SLC12A7, SLC12A9, SLC14A1, SLC15A2, SLC15A3, SLC15A4, SLC16A1, SLC16A3, SLC16A5, SLC16A7, SLC17A9, SLC18A1, SLC1A3, SLC1A5, SLC1A7, SLC22A1, SLC22A14, SLC22A15, SLC22A16, SLC22A4, SLC22A5, SLC23A2, SLC25A1, SLC25A29, SLC25A4, SLC26A8, SLC29A1, SLC29A3, SLC29A4, SLC2A1, SLC2A4, SLC2A5, SLC31A1, SLC33A1, SLC36A1, SLC38A1, SLC39A14, SLC39A6, SLC39A8, SLC3A2, SLC40A1, SLC41A2, SLC47A1, SLC4A8, SLC5A11, SLC5A2, SLC5A3, SLC5A6, SLC67A1, SLC6A12, SLC6A16, SLC6A20, SLC6A9, SLC7A11, SLC7A5, SLC7A7, SLC7A8, SLC9A1, SLCO3A1, SLCO4A1, SLCO4C1, SLCO5A1, SLFN11, SLK, SMAD3, SMAD4, SMAD7, SMARCA2, SMARCA4, SMO, SMOX, SMPD2, SMPDL3A, SMPDL3B, SMYD2, SNAP23, SNAP29, SNCA, SNRK, SOAT1, SOCS1, SOCS6, SOD2, SORCS2, SP3, SPARC, SPEG, SPG7, SPHK2, SPINK2, SPINT1, SPINT2, SPOCK1, SPOCK2, SPON2, SPP1, SPSB2, SPTBN1, SPTLC2, SPTLC3, SPX, SQSTM1, SRC, SRD5A1, SREBF1, SRGN, SRI, SRPK1, SRPK2, SRPRB, SRSF10, SRSF2, SSR1, SSTR3, ST13, ST3GAL4, ST6GAL1, STAT1, STAT3, STAT4, STAT5A, STAT6, STIM2, STK10, STK11, STK17B, STK24, STK25, STK3, STK31, STK32B, STK32C, STK33, STK35, STK36, STK39, STK40, STMN1, STX1A, STX1B, STX4, STXBP2, STYK1, SUCNR1, SUFU, SULT1A1, SULT1A2, SULT1B1, SULT2B1, SUMF1, SUMO2, SYK, SYT1, TAB1, TACR2, TACSTD2, TAF1A, TAFA1, TAGLN, TANC2, TAOK3, TAPBPL, TBC1D1, TBXA2R, TBXAS1, TCF19, TCF7L2, TCN1, TCN2, TDP2, TECTA, TEK, TEP1, TESK2, TEX10, TEX101, TEX14, TF, TFF3, TFRC, TG, TGFBR3, TGM3, THBD, THBS1, THBS4, THOP1, TICAM1, TIE1, TIGIT, TIMP2, TIMP3, TIRAP, TK2, TKT, TLE3, TLR3, TLR4, TLR5, TLR6, TM2D1, TM4SF1, TMED10, TMED9, TMEM123, TMEM97, TMEM9B, TMIGD2, TMPRSS6, TMX2, TNF, TNFAIP2, TNFAIP3, TNFAIP6, TNFRSF10A, TNFRSF10B, TNFRSF10C, TNFRSF10D, TNFRSF11A, TNFRSF13B, TNFRSF14, TNFRSF17, TNFRSF19, TNFRSF1A, TNFRSF1B, TNFRSF25, TNFRSF8, TNFRSF9, TNFSF10, TNFSF12, TNFSF13B, TNFSF4, TNFSF8, TNIK, TNK2, TNNC2, TNNI2, TNNT3, TNXB, TOB1, TOLLIP, TOP1MT, TOP2B, TOR1A, TP73, TPBG, TPCN2, TPK1, TPM3, TPMT, TPO, TPP1, TPSAB1, TPSB2, TPSD1, TRAF1, TRAF3IP2, TRAP1, TREM1, TREML4, TRIB2, TRIB3, TRIM24, TRIM5, TRPC1, TRPC3, TRPC6, TRPM2, TRPM4, TRPM6, TRPM7, TRPV1, TRPV2, TRPV3, TSG101, TSHR, TSHZ2, TSPEAR, TSPO, TSPYL1, TTBK2, TTK, TTL, TUB, TUBA1B, TUBA1C, TUBB2A, TUBB2B, TUBE1, TUBG2, TUFT1, TULP3, TWSG1, TXN, TXN2, TXNDC11, TXNDC12, TXNRD2, TYK2, TYMP, U2AF1, UBA3, UBC, UBE2D1, UBE2N, UBR1, UCHL5, UCP2, UCP3, UGDH, UGGT2, UGT2B17, ULK2, ULK3, ULK4, UMPS, UNC13D, UPK3A, UQCC3, UQCR10, USP1, USP14, USP47, UST, VAC14, VAMP1, VAMP8, VASH1, VASP, VCAM1, VCL, VCP, VDAC1, VDR, VEGFA, VEGFB, VIM, VIPR2, VIT, VKORC1L1, VMO1, VN1R1, VNN1, VPREB1, VPS37A, VRK1, VRK2, VSIG2, VSIR, VSTM1, VWF, WDR1, WDR5, WEE1, WFIKKN1, WNK1, WNK2, WNT10A, WNT10B, WNT11, WNT3, WNT5B, WNT7A, WWOX, XCL1, XCR1, XPNPEP1, XPNPEP3, XPO1, XRCC1, XRCC3, XRCC5, XYLT1, XYLT2, YARS1, YES1, YWHAG, ZAP70, ZBTB22, ZDHHC7, ZEB1, ZFP36L2, ZMAT4, ZNF100, ZNF134, ZNF165, ZNF211, ZNF385D, ZNF565, ZNF568, ZNF816, ZP3

Column: HSR2-9-e71674-s001.xlsx-S7-Unnamed_2
Genes (30): CAMK4, CCDC3, CD226, ETV1, GAPVD1, HLA-DQA1, HLA-DQA2, ITPKA, LTK, MAP3K3, MAPK3, MICA, MICB, MLX, MSH5, MYD88, NDUFAF1, NEK6, PGLYRP2, PIP4K2A, PNMT, PPP1R1B, PSMD14, RAD50, SLC22A5, SLC5A6, TCF19, THSD4, TNFRSF6B, TYRO3

Column: HSR2-9-e71674-s001.xlsx-S10-Unnamed_1
Genes (15): AGER, AXIN2, CD226, HLA-DRB1, IRF1, MICA, MICB, MSH5, OXER1, PNMT, PSMA4, RAD50, SMAD3, TCF19, UNC13D
